Paper: PMC12326426
Gene lists read by software from the paper's tables and supplementary files (Rummagene). Names were converted to human gene symbols, whatever the organism studied; row order is not kept.

Column: ECE3-15-e71898-s001.xlsx-TableS3-Table_S3_Primer_sequences_for_each_gene_used_in_the_study
Genes (5): IL1RAPL1, MT-CYB, RAG2, TTN, RAG1
